Gene lists read by software from the paper's tables and supplementary files (Rummagene). Names were converted to human gene symbols, whatever the organism studied; row order is not kept.

Genes (279): ABLIM1, ABLIM2, ABRA, ACAD9, ACOT13, ACSL4, ACTR1A, ACTR3, ACY1, ACYP1, ADAMTS3, ADIRF, ADK, AKR7A2, AMACR, AP2B1, APOA2, APOOL, ARF4, ARIH2, ARL2, ARPC4, ASB15, ATE1, ATOX1, ATP2B1, ATP2B2, ATP6V1B2, AVEN, BANF1, BDH1, BROX, CAPN1, CAV3, CAVIN2, CCT6A, CCT7, CD47, CDC123, CDC42, CDV3, CELF1, CEP57, CHCHD10, CHMP1B, CKM, CLASP1, CLUH, CMYA5, COPS4, CORO6, COX7A1, CTSD, CUL1, CYTH3, DARS1, DCTN6, DDAH2, DDX1, DDX6, DECR1, DHRS7C, DNAJC19, DNAJC7, DNPEP, DRG1, DTNA, DUSP28, DYNC1I1, DYNC1I2, EHBP1L1, EIF1, EIF3A, EIF4B, EIF4EBP1, EIF6, EMC10, EML1, ENO1, ENO2, EPB41L2, EPN1, ERP44, F13A1, FAHD2A, FBLN1, FBLN5, FERMT2, FLII, GAPDHS, GART, GET4, GHITM, GLRX, GMPPB, GPD1L, GYPC, GYS1, H1-0, HECTD1, HINT1, HIVEP1, HK2, HMGN3, HNRNPA2B1, HNRNPM, HNRNPU, HSPA2, HSPA4, HSPA6, HSPB3, HYPK, IDE, IDH3B, IGFBP5, ILK, IPO5, IPO9, ISCU, KPNA1, KPNA6, KRT6A, LAMA4, LASP1, LDB3, LGALSL, LMO7, LMOD3, LSM8, LTA4H, LZIC, MACROD1, MAP2K2, MAP4, MAPRE1, MAPRE2, MAPRE3, MCU, MDH1, ME1, MECR, METAP1, MGST2, MGST3, MIEN1, MLEC, MLIP, MLX, MPHOSPH10, MT-ND5, MTX1, MTX2, MUSTN1, MYH14, MYH6, MYLK2, MYOT, MYOZ3, NAA15, NAP1L4, NDUFAF3, NDUFB3, NDUFB9, NDUFV2, NEB, NES, NFATC1, NMT1, NT5C1A, NUCKS1, OSBP, OTUD6B, PALLD, PDCL3, PDLIM3, PDLIM5, PERM1, PFDN1, PHPT1, PHYH, PLBD1, PLIN4, PPME1, PPP1R14C, PPP2CA, PRDX6, PRKAA2, PRKAG1, PRNP, PSAP, PSMA5, PSMB6, PSMC2, PSMD1, PSMD12, PSMD3, PSMD4, PTMS, PUDP, PXN, PYCR3, QARS1, RAB1A, RAD23A, RALA, RALGAPA1, RCSD1, RDH14, REXO2, RNH1, RPL14, RPL35A, RPS10, RPS11, RPS6KA3, RRBP1, RTCB, RYR1, S100A1, SAMM50, SCP2, SEC24C, SEPTIN11, SERPINB1, SGCD, SGTA, SIN3A, SMPX, SMTN, SNTA1, SNX12, SOX13, SPAG9, SQSTM1, SRP68, SSPN, STBD1, STX7, SVIL, SYNC, SYNE1, SYNM, SYNPO, SYNPO2, SYNPO2L, SYPL2, TAF1, TATDN1, TBCC, TCAP, TCP11L1, TGM2, TIMM50, TM6SF1, TMED10, TMED2, TMEM43, TMPO, TNNT3, TNPO2, TNS1, TOLLIP, TPM1, TPM2, TPM3, TPM4, TRIM63, TSC22D4, TXNDC5, UBXN1, UBXN6, UQCRC2, UQCRH, USP13, VAMP3, VCL, VKORC1, WBP2, XIRP1
Column: mmc3.docx-0-Gene_Symbol
Caption: Supplementary data 3

Paper: PMC10739755
